Source: Rummagene, which extracts columns of genes from supplementary tables. Genes are given as human symbols even where the study used another organism, and not in the table's order.

Genes (662): ABCA4, ABCE1, ABHD3, ACADM, ACO1, ACSS1, ACVR1B, ADAMTS1, ADAMTS6, ADM, ADNP2, AFAP1L1, AFG3L2, AHR, AIRIM, AKAP12, AKAP3, AMIGO2, AMMECR1L, ANGPTL4, ANTXR2, AOX1, AP1S2, APLN, ARHGDIB, ARHGEF18, ARL5B, ARRDC3, ASNS, ATAD3B, ATF3, ATG9A, ATP2C2, ATP6V1H, ATP8B1, ATP9B, ATXN1, B3GNT5, BACH1, BASP1, BBS12, BCHE, BCL2A1, BHLHE40, BICC1, BICD2, BIRC2, BIRC3, BLMH, BMERB1, BMF, BNIP3, BOD1, BPHL, BTG1, C1QTNF1, C6orf62, CA13, CAB39, CABLES1, CAPRIN2, CARMIL1, CASP4, CBLC, CCBE1, CCDC68, CCDC69, CCDC80, CCL28, CCNJL, CD59, CD83, CDC34, CDC42EP2, CDCP1, CDH2, CDK14, CDK17, CDK6, CDKAL1, CDKN1A, CDKN2B, CDYL, CES4A, CHAC1, CHDH, CHIC2, CHMP1B, CHN1, CHSY1, CITED2, CLDN1, CLDN11, CLIC4, CLK1, CLU, CMTM3, CNDP2, CNRIP1, CNTN1, CNTNAP2, COL18A1, COL1A1, COL27A1, COL4A1, COL4A2, COL4A6, COL6A1, COL6A2, COLGALT1, CPM, CREB5, CREBRF, CTDP1, CTSA, CTSS, CXCL1, CXCL2, CXCL3, CXCL5, CXCL6, CXCL8, CYB5A, DBN1, DCBLD1, DDIT4, DEK, DENND2A, DENND5A, DHRS2, DIO2, DKK1, DLC1, DLL4, DNAH11, DNAJB2, DNAJB4, DNAJB6, DNAJB9, DNAJC15, DNER, DOCK4, DOT1L, DPYSL2, DRGX, DSC3, DSEL, DSP, DUSP1, DUSP22, DUSP4, DUSP5, DUSP6, E2F3, ECE1, ECI2, ECSIT, EDN1, EEF1E1, EFHD2, EFNB1, EFNB3, ELL2, ELOVL2, EMILIN2, EMP1, ENC1, ENOSF1, ENOX1, ENTPD7, ENTR1, EPHB2, ERRFI1, ESCO1, ESM1, ETS1, ETS2, EVC2, EXD2, EXO5, EXOC2, EYA2, F2R, F2RL1, FAM171A1, FAM171A2, FAM43A, FAM50B, FBLIM1, FBXO33, FBXO36, FERMT2, FGFR1, FLYWCH1, FMNL2, FMNL3, FNBP1L, FOXC1, FRMD6, FRMD8, FRY, FSCN1, FSTL1, FUBP1, FUT1, FYB1, FYTTD1, FZD8, GABARAPL1, GADD45A, GATA6, GCNT2, GDF15, GLB1L2, GLIPR1, GM2A, GMFB, GNA12, GNB4, GOLGA8A, GPAT4, GPR37, GPRC5B, GPRIN1, GRB10, GRN, GSN, GSTM3, GULP1, HAS2, HDAC8, HDAC9, HDGFL2, HECA, HEPHL1, HERC5, HERPUD1, HES2, HIC1, HLA-E, HMOX1, HOXB9, HSBP1L1, HSPA13, HYCC1, ID1, ID3, IER3, IGFBP3, IL17RB, IL1B, IL24, IL31RA, IL32, IL33R, IL6, IMPA2, INHBA, INSYN2B, INTS15, IRGQ, ISG20, ISYNA1, ITGB1, ITPRIP, JAG1, JARID2, JUN, KALRN, KANSL3, KCNJ12, KCNJ2, KCNMA1, KCTD1, KCTD12, KCTD8, KDSR, KIAA0930, KIF12, KIF13A, KLF10, KLF13, KLF4, KLF6, KLHL18, KLHL24, KPNA4, KRT6A, KRT6B, KRT75, LAMA1, LAMA3, LAMC3, LGALS3BP, LIMK2, LIPH, LMAN1, LMAN2L, LONP1, LPIN2, LPXN, LRP3, LRPAP1, LRRC8C, LRRIQ1, LRRIQ3, LYN, LYPD1, LYRM4, MAFF, MAGED2, MALT1, MAN1A1, MAOA, MAP1LC3B, MAP3K15, MAP4K4, MARCKSL1, MBD2, MBP, MCUR1, MEIS3, METTL4, MEX3D, MGAT4B, MGLL, MIB1, MICAL2, MIGA1, MIMS1, MMP10, MMP14, MMP16, MMP9, MOCS1, MOSMO, MPZL3, MRS2, MT1M, MTCL1, MTHFD2L, MXI1, MYBL2, MYC, MYL12A, MYL12B, MYPN, NABP1, NAMPT, NAPG, NARS1, NDRG1, NECAP2, NEDD4L, NEDD9, NEXN, NFASC, NFE2L1, NFKBIZ, NKD2, NKIRAS2, NLRP3, NMB, NNT, NOAZFP, NOG, NOL6, NOL7, NPC1, NRK, NUP153, ODC1, ODF2L, OLFM2, OLFML3, OSBPL1A, OTUD3, P4HA1, P4HA2, PAK1IP1, PALM, PANX1, PARD6B, PARD6G, PAWR, PCDHB9, PDE4B, PDGFC, PERP, PFKFB3, PFKFB4, PGM2L1, PHACTR2, PHLPP1, PID1, PIGK, PIGN, PIK3CD, PIK3IP1, PIM1, PITPNC1, PKIG, PLAU, PLAUR, PLCG1, PLD6, PLOD2, PLTP, PLXNA1, PMAIP1, POFUT2, POFUT4, POLI, POLR3G, POU6F1, PPP1R15A, PPP4R1, PRPH, PRSS23, PSEN1, PSMG2, PSPH, PTN, PTPN2, PTPRH, PTPRK, PTPRM, PTX3, PWWP3B, PXDC1, PXDN, PYGO1, RAB11FIP3, RAB12, RAB27B, RABGGTB, RALBP1, RANBP9, RAP1GAP2, RAP2A, RASA3, RB1CC1, RBBP8, RBM19, RBM24, RCN3, RELCH, REPIN1, RETREG3, RFK, RGMB, RHOB, RHOBTB1, RIMS1, RIMS2, RIN2, RIOK3, RIPK1, RMC1, RMND5A, RNF144B, RNF152, RNF182, RNF44, RNMT, ROCK1, RPP25, RTN2, SACK1A, SACK1F, SAMD5, SAT1, SC5D, SCARB2, SDC1, SEC11C, SEH1L, SEMA7A, SERPINA1, SERPINB2, SERPINB5, SERPINB7, SERPINB8, SERPINE1, SESN2, SFMBT2, SFXN1, SFXN3, SGK1, SH3PXD2B, SIM2, SINHCAF, SIRT5, SLC12A7, SLC16A2, SLC22A23, SLC22A3, SLC25A16, SLC26A2, SLC27A4, SLC35C1, SLC35D4, SLC35F2, SLC35F6, SLC38A2, SLC39A14, SLC3A2, SLC4A7, SLC66A2, SLC6A8, SLC7A2, SLC7A5, SLC8B1, SLITRK6, SMAD1, SMARCA5, SMCHD1, SMIM13, SMIM30, SMPDL3B, SMURF2, SNAI2, SNAPC1, SNAPC2, SNX9, SOCS6, SOD2, SOX4, SP4, SP8, SPAG9, SPIRE1, SPNS2, SPOCK1, SPX, SQSTM1, SREK1IP1, SRPX, SRPX2, SS18, SSR1, SSR3, ST3GAL1, ST3GAL2, ST3GAL6, STC1, STC2, STEAP1, STK17A, STK32B, STMN3, STOM, STX2, STX3, STX5, SUN3, SUSD2, SWAP70, SYNPO, SYT1, TAF4B, TBC1D1, TBC1D2B, TBC1D7, TBKBP1, TCF3, TCF4, TCN1, TDP2, TEAD2, TENM3, TFPI, TFPI2, TGFBI, TGIF1, THOC1, TIMM21, TLR2, TLR4, TMBIM1, TMEM120B, TMEM132A, TMEM14C, TMEM200A, TMEM38A, TMEM45A, TMEM45B, TMEM71, TMEM74B, TMSB10, TMSB15B, TMX3, TNC, TNFAIP3, TNFRSF11A, TNFRSF11B, TNFRSF19, TNFRSF21, TNIP1, TOGARAM1, TPMT, TRIB1, TRIM71, TRPC4, TSC22D1, TSPAN17, TSPAN5, TSPAN9, TTC39C, TUBA1A, TUBB2A, TWIST1, TWSG1, TXNL1, TXNL4A, TXNRD1, UBE2D1, UBP1, UBTD2, UFM1, UGT8, ULK1, UPF1, UPP1, USP33, USP38, VAPA, VASN, VEGFA, VGF, VIM, VLDLR, VOPP1, VPS4B, WASF3, WRNIP1, YEATS2, YES1, YPEL2, ZBED1, ZBTB1, ZBTB10, ZCCHC18, ZDHHC1, ZDHHC8, ZFTA, ZNF22, ZNF432, ZNF492, ZNF532, ZNF569, ZNF570, ZNF583, ZNF682, ZNF697, ZNF772, ZNF778, ZNF844, ZNF91, ZSWIM6, ZSWIM8, ZZZ3
Column: NIHMS1529083-supplement-4.xlsx-Kumar_Quigley-Unnamed_2
Caption: and to 943 genes upregulated in metastatic prostate cancer (P < 0.0001; Fig. 6f, **Supplementary Table S2**)

Genes (45): AHR, C1QTNF1, CA13, CCBE1, CLU, CNRIP1, COL18A1, COL1A1, COL27A1, COL4A1, COL4A2, COL6A1, COL6A2, CPM, DNAJC15, DUSP6, EMP1, ETS1, FMNL3, FRMD6, ITPRIP, MAP4K4, MMP14, MMP9, OLFML3, PARD6G, PLCG1, PLXNA1, PRSS23, RASA3, RBM19, SEMA7A, SH3PXD2B, SLC39A14, SNAI2, SRPX, SRPX2, ST3GAL2, STOM, TGFBI, TNC, TSPAN9, TWIST1, UPP1, VIM
Column: NIHMS1529083-supplement-4.xlsx-Kumar_Quigley-Unnamed_3
Caption: and to 943 genes upregulated in metastatic prostate cancer (P < 0.0001; Fig. 6f, **Supplementary Table S2**)

Genes (134): ABCC9, ABI3, ABTB1, ADAM15, ADAMTS14, AKAP8L, ALDH3B1, ALPL, APOE, APP, AQP1, ARRDC2, BCL6B, BGN, BMP1, BMP2, C1QTNF1, CCDC88B, CCNL1, CCRL2, CD300C, CDA, CDC37, CDH11, CDH15, CERCAM, CHST3, CLU, COL17A1, COL1A1, COL1A2, COL6A1, CRTAC1, CSPG4, CST3, CTNS, CYBRD1, DEAF1, DLX3, DSC2, EMP1, EMP3, EPHA2, ESAM, ETS1, FGR, FLT4, FN1, FOS, FRMD6, FST, GATD1, GIPR, GJA4, GMIP, GPR153, GSDMC, HBA1, HBA2, HBEGF, HECW2, HYAL1, ICOSLG, IL1RN, INF2, ITGA5, JUNB, KIFC3, KRT13, LCN2, LGALS9, LILRB2, LMF1, LMNA, LRRC15, LSP1, LTBP3, LY6E, MAD1L1, MAPK8IP3, MARK3, MGAM, MMP14, MXRA8, NCF2, NFATC1, NRP2, NT5E, OSBP2, PDE2A, PHLDA3, PHOSPHO1, PLEKHM1, PLEKHO2, PODNL1, PRMT2IP, PRRX2, PSTPIP1, RASA3, RASSF7, RBP7, RELT, ROBO4, S100P, SEMA7A, SH3BP2, SLC2A3, SLC37A2, SMPD3, SNAI2, SOST, SOX18, SOX7, SSH3, TAMALIN, TAOK2, TGFB1, TGFBI, TM4SF19, TMEM40, TMPRSS4, TNFRSF10A, TPSAB1, TYK2, UBXN8, UNC13D, UNC5B, UPP1, VCAN, VSIR, ZBTB46, ZEB1, ZFAND2B, ZFYVE1
Column: NIHMS1529083-supplement-4.xlsx-Kumar_Quigley-Unnamed_7
Caption: and to 943 genes upregulated in metastatic prostate cancer (P < 0.0001; Fig. 6f, **Supplementary Table S2**)

Paper: PMC6639130 (part 3 of 3)
